Paper: PMC3845584
Gene lists read by software from the paper's tables and supplementary files (Rummagene). Names were converted to human gene symbols, whatever the organism studied; row order is not kept.

Column: cjc-32-01-031.nxml--Gene
Caption: to clinical applications. Many methylated tumor suppressor genes have been identified in gastric cancer (**Table 1**)  Recently identified methylated tumor suppressor genes in gastric cancerTumor tissueRASAL1EDNRBLMX1aXRCC1TFPI2TFF2WWOXTSP1HOPXGATA4/5RECKGADD45GLRP1BHAI2/SPINT2UNC5CRELNClaudin-11CDH3CDH5GRIK2SLC19A3PTCMaS0CS6BTG4VimentinDLEC1ZIC1Hsulf-1MALFBLN1TCF4CACNA2D3DCBLD2PKD1TSPYL5IQGAP2TMS1DAPK1NMDAR2BCD99ADRA1BVEGFCSMAD4NES1/hk10IGFBP3DFNA5LIMS2HLTFBMP2EBF3SSTHIN1IRX1CMTM3S0X2ZNF382UCHL1hSRBCOPCMLPLCD1DLC1-i4Sox17POPDC3BVESPCDH10FBP1LRRC3B
Genes (52): DLEC1, UCHL1, LRP1B, GSDME, CD99, PCDH10, TFF2, VEGFC, RASAL1, WWOX, MAL, EBF3, SST, BMP2, HOPX, SLC19A3, CDH3, ZIC1, ZNF382, POPDC1, SMAD4, BTG4, IRX1, LRRC3B, GRIK2, CMTM3, GRIN2B, PKD1, CACNA2D3, PYCARD, TFPI2, ADRA1B, HLTF, DAPK1, TSPYL5, UNC5C, RECK, POPDC3, PLCD1, TCF4, DCBLD2, IQGAP2, CDH5, IGFBP3, LIMS2, EDNRB, FBP1, OPCML, RELN, FBLN1, XRCC1, GADD45G
